Gene lists read by software from the paper's tables and supplementary files (Rummagene). Names were converted to human gene symbols, whatever the organism studied; row order is not kept.

Genes (8): ADAM19, CHRNA5, CTNNB1, FGF8, HHIP, NOS3, PTCH1, WNT2
Column: 12890_2016_309_MOESM3_ESM.docx-0-Gene

Genes (81): ABCC1, ACE, ADAM19, ADAM33, ADGRG6, ADRB2, AGER, ALDH1A2, BICD1, BMP4, CEBPA, CEBPB, CHRNA3, CHRNA5, CHRNB3, CHRNB4, CNTN5, CTNNB1, DEFB1, DKK1, ELN, EPHX1, ESR1, FAM13A, FGF1, FGF10, FGF2, FGF7, FGF8, FGF9, FGFR1, FGFR2, GSTCD, GSTM1, GSTP1, GSTT1, HGF, HHIP, HMOX1, HTR4, IL10, IL13, IL1B, IL1RN, IL4, IL6, IREB2, LTA4H, MACROD2, MMP1, MMP12, MMP9, MTHFD1L, NOS1, NOS2, NOS3, PDE4D, PID1, PPT2, PTCH1, PTGS2, SERPINA1, SERPINA3, SERPINE2, SFTPA1, SFTPA2, SFTPB, SFTPD, SHH, SOD3, SOX5, STAT3, TGFB1, THSD4, TIMP2, TNF, TNS1, TRPV4, VEGFA, WNT2, XRCC5
Column: 12890_2016_309_MOESM2_ESM.docx-0-Gene_name

Paper: PMC5106844
